Paper: PMC7955121 (part 1 of 2)
Source: Rummagene, which extracts columns of genes from supplementary tables. Genes are given as human symbols even where the study used another organism, and not in the table's order.

Column: 41467_2021_21884_MOESM4_ESM.xlsx-1-Supplementary_Data_1_Markers_of_resistant_clusters_in_PC9_cells_treated_with_erlotinib_for_1_2_4_9_and_11_days_or_untreated
Caption: Supplementary Data 1
Genes (1116): ABCC5 ABCD4 ABHD2 ABHD4 ABLIM1 ACKR3 ACOT13 ACTB ACTN1 ADAM10 ADAMTSL4 ADGRF1 ADIRF ADK ADM AFF4 AHNAK AHNAK2 AJUBA AKAP12 AKAP13 AKAP9 ALCAM ALDH1A3 ALDH3A1 ALDH3A2 ALDH3B1 ALDH6A1 ALPP ALS2CL ALYREF AMOTL1 AMOTL2 ANKRD11 ANKRD12 ANKRD13A ANLN ANO6 ANXA1 ANXA11 ANXA2 ANXA3 ANXA4 AOPEP APLP2 APOL6 APOLD1 ARAP1 ARF1 ARFGAP1 ARGLU1 ARHGAP11A ARHGEF26 ARID4B ARID5B ARL13B ARL4A ARL6IP1 ARL6IP5 ARPC5 ARRB2 ARSD ASAH1 ASF1B ASNS ASPM ASS1 ATAD2 ATAD5 ATF4 ATP10D ATP13A3 ATP2B4 ATP2C1 ATP5MC2 ATP6V0E2 ATP6V1G1 ATXN7L3B AURKA AURKB AXL B2M BANF1 BARD1 BATF BCAM BDNF BEST1 BEX3 BFAR BICDL2 BIRC5 BLM BLVRB BMPR2 BOD1L1 BPGM BRCA1 BRI3 BRI3BP BTG1 BTG3 BUB1 BUB1B C19orf33 C1QTNF6 C1RL C1orf21 C4BPB C6orf132 CADM4 CALCOCO1 CALD1 CALR CALU CAMK2G CAMK2N1 CAMLG CASP4 CAST CAV1 CAV2 CAVIN1 CBX5 CBX6 CCDC14 CCDC146 CCDC18 CCDC186 CCDC34 CCDC6 CCDC80 CCDC85B CCN1 CCN2 CCNA2 CCNB1 CCNB2 CCNC CCND1 CCNE1 CCNE2 CCNF CCNL1 CCNL2 CCP110 CCT8 CD151 CD164 CD24 CD47 CD55 CD63 CD9 CDA CDC20 CDC25B CDC25C CDC42EP3 CDC42SE1 CDC6 CDCA2 CDCA5 CDCA7 CDCA8 CDK14 CDK2AP2 CDKN1B CDKN2B CDKN3 CDT1 CEBPD CEBPZ CENPA CENPE CENPF CENPH CENPK CENPN CENPU CENPW CEP128 CEP44 CEP55 CEP70 CEP78 CEP89 CES2 CFL1 CGAS CHAF1A CHD2 CHD3 CHD4 CHD6 CHEK1 CHKA CHMP1B CHMP4B CHP1 CIP2A CIRSR CISD1 CIT CITED2 CITED4 CKAP2 CKAP2L CKAP4 CKAP5 CKS2 CLIC3 CLIC4 CLIP1 CLIP4 CLSPN CLSTN3 CLU CMBL CNBP CNOT1 CNOT12 CNTLN CNTRL COL12A1 COL18A1 COL4A4 COL5A1 COL7A1 COLGALT1 COMMD2 COMMD4 COPS2 CORO1C COX7A2L COXFA4L3 CPA4 CPSF6 CRBN CREBRF CREBZF CSE1L CSNK1A1 CSNK1D CST6 CTNNB1 CTNND1 CTPS1 CTSA CTSB CTSH CUL4B CXCL16 CXXC5 CYB5A CYBRD1 CYP1B1 D2HGDH DAB2 DAG1 DAPK1 DBF4 DCAF6 DCTPP1 DDX17 DDX60L DECR1 DEK DEPDC1 DEPDC1B DHFR DHRS3 DIAPH3 DIO2 DKK1 DLGAP5 DNAJC9 DNMT1 DOCK10 DOCK11 DRAP1 DRC11 DSN1 DSP DST DTL DTYMK DUSP1 DUT DYNC1H1 DYNLRB1 DZIP3 E2F1 E2F7 ECH1 ECT2 EDIL3 EED EEF1A1 EEF2 EFNA1 EGLN3 EGR1 EIF1 EIF1AX EIF2A EIF2AK1 EIF2S1 EIF3E EIF3F EIF3H EIF4A2 EIF4B EIF4G2 ELF3 EMB ENAH EPB41L1 EPS8 EPS8L2 ERBB3 ERBIN ERGIC3 ERP27 EXO1 EXOC4 EXT1 EZH2 F3 FAABTP FAIM FAM111B FAM161A FANCI FANCL FARP2 FASTK FBLIM1 FBXO32 FBXW5 FEN1 FERMT2 FGD3 FGD6 FGFR1 FHL2 FILIP1L FLNB FLNC FN1 FOS FOXM1 FSCN1 FSTL1 FSTL3 FTH1 FTL FUS FXYD3 FYTTD1 FZD2 GAA GABARAPL1 GADD45A GANAB GAS2L3 GAS6 GATA2 GATA3 GATA6 GCC2 GCLM GGCT GINS1 GINS2 GLCCI1 GLG1 GLIPR1 GLUL GMNN GNAQ GNAS GNG12 GNPDA1 GOLGA2 GOLGA3 GOLGA8A GOLGA8B GOLGB1 GOLIM4 GOLM1 GOLM2 GPC1 GPRC5A GPSM2 GPX3 GRB10 GRB2 GRN GSN GSTK1 GSTM3 GSTM4 GTSE1 GULP1 H1-0 H1-10 H1-2 H2AC6 H2AJ H2AX H2AZ1 H2AZ2 H2BC5 H3-3B HACD2 HAT1 HBP1 HCFC1R1 HDLBP HEG1 HELLS HERC4 HIBADH HIGD2A HJURP HMGB2 HMGN2 HMMR HNRNPA3 HNRNPAB HNRNPH3 HOOK2 HSBP1L1 HSPA8 HSPB1 HSPG2 HTATIP2 HYCC1 ID3 ID4 IFI16 IFITM3 IGBP1 IGFBP3 IGFBP5 IGFBP7 IGFN1 IL13RA1 IL6ST IMMP2L IMP3 ING4 INHBA INHBB INPPL1 IP6K2 IQGAP3 IRF3 ITM2B ITPRIPL2 JAGN1 JAK1 JARID2 JCAD JDP2 JUN JUNB KCNK1 KDELR1 KDM5B KIF11 KIF14 KIF15 KIF18A KIF20A KIF20B KIF21A KIF22 KIF23 KIF2C KIF4A KLF5 KLF8 KLHDC2 KLHL24 KLHL5 KLK5 KLK7 KLK8 KNL1 KNSTRN KPNB1 KRCC1 KRT13 KRT16 KRT17 KRT18 KRT19 KRT5 KRT7 KRT8 KYNU LACTB LAMA5 LAMB1 LAMB2 LAMC1 LAMP1 LAMP2 LAPTM4A LAYN LBR LCN2 LDAF1 LDHB LEPROT LGALS3 LGALS3BP LHFPL6 LIG1 LIMA1 LIMCH1 LITAF LMNB1 LMNB2 LMO7 LPCAT1 LPP LRP10 LSM4 LUC7L LUZP1 LY6E MACROH2A1 MAD2L1 MAFG MAGED2 MAP1B MAP1LC3B MAP2 MAP3K20 MAP4K3 MAP9 MARCKS MARCKSL1 MARVELD3 MAT2A MATN2 MAZ MBNL2 MBTPS1 MCAM MCM10 MCM2 MCM3 MCM4 MCM5 MCM6 MCM7 MEGF8 MELK MELTF MFAP5 MFF MGP MGST3 MID1 MIF MINDY2 MIS18BP1 MKI67 MMP14 MMS22L MRPL37 MSANTD3 MSH6 MSLN MT1X MT2A MTCL2 MTHFD1 MTHFD1L MTHFD2 MTLN MTUS1 MUC1 MUC20 MUC4 MVP MXD3 MXI1 MYADM MYBBP1A MYBL2 MYH14 MYH15 MYH9 MYL12A MYL9 MYO6 MYOF MZT1 NABP1 NACA NAMPT NASP NBPF1 NCAPD2 NCAPD3 NCAPG NCAPG2 NCAPH NCEH1 NCF2 NCOA7 NDC1 NDC80 NDE1 NDST1 NEDD9 NEK2 NELFB NENF NEURL1B NEXN NFKBIA NFKBIZ NIBAN1 NIPBL NKTR NME3 NMU NOB1 NOP53 NOP56 NPC2 NPEPPS NQO1 NR0B1 NR1D2 NSD2 NT5C2 NTN4 NUCKS1 NUCLEOLIN NUDCD2 NUF2 NUMA1 NUP107 NUP153 NUP35 NUP62 NUPR1 NUSAP1 NXPE3 NXT1 OBSL1 ODC1 OFD1 OIP5 OLR1 OPN3 OPTN ORC6 OSBPL9 OSER1 OSGIN2 OTULIN OXCT1 OXTR PA2G4 PABIR2 PABPC3 PAICS PAIP1 PALLD PALM3 PAPOLA PAQR4 PAQR7 PARP14 PATJ PAWR PBK PBXIP1 PCBP1 PCDH7 PCLAF PCMTD1 PCNA PCYOX1 PDCD6 PDLIM1 PDLIM5 PERP PET100 PGAM1 PGD PGGHG PGLS PGM2L1 PGRMC2 PHACTR2 PHF19 PHGDH PHLDB2 PIERCE1 PIEZO1 PIF1 PIK3IP1 PIMREG PINK1 PIR PKMYT1 PKN2 PKP2 PKP4 PLA2G10 PLAAT3 PLAAT4 PLAC8 PLD2 PLD3 PLEKHA1 PLEKHA3 PLK1 PLK2 PLOD2 PLPP3 PLXNB1 PLXNB2 PLXND1 PNISR PNPLA2 PNRC1 POGLUT3 POLA2 POLD1 POLD2 POLD3 POLR2A PPIA PPIC PPIF PPL PPM1G PPP1R15A PPP2R3A PPT1 PRC1 PRDX1 PRIM1 PRKDC PRPF19 PRPS1 PRPS2 PRR11 PRSS22 PRSS23 PSAP PSAT1 PSIP1 PSMC3IP PSMC6 PSMG3 PTBP1 PTGIS PTGR1 PTMA PTMS PTOV1 PTP4A1 PTPN14 PTPRF PTTG1 PTTG1IP PURB PYCR1 QPRT RAB11FIP1 RAB12 RAB13 RAB25 RAB32 RAB5IF RAB9A RABEPK RABGAP1L RACGAP1 RAD18 RAD21 RAD51AP1 RALGPS2 RAN RANBP1 RANGAP1 RARRES1 RASAL2 RASEF RBBP7 RBL2 RBM5 RBP1 RCCD1 RDX REEP4 RETREG1 RFC1 RFC3 RFC4 RFK RFWD3 RHBDL2 RHNO1 RHOBTB3 RIF1 RIMKLB RIN2 RIPK2 RNASEH2A RND3 RNF13 RNF144B RNF213 RNF24 RNF26 RNF7 ROCK2 RPL10A RPL13 RPL13A RPL15 RPL17 RPL18A RPL19 RPL23 RPL29 RPL3 RPL30 RPL36 RPL4 RPL41 RPL6 RPLP0 RPS13 RPS27 RPS4X RPS7 RPSA RRBP1 RRM1 RRM2 RSF1 RSRP1 RTL8A S100P S1PR3 SAC3D1 SACK1D SAE1 SAMD12 SAPCD2 SAT1 SCAMP1 SCLT1 SCNN1A SCRN1 SECISBP2L SELENOH SELENOM SELENOW SEMA3C SERBP1 SERINC3 SERPINB1 SERPINB6 SERPINE1 SERPINH1 SESTD1 SEZ6L2 SF3B3 SFXN1 SGO1 SGO2 SH3BGRL SH3YL1 SIK1 SINHCAF SIVA1 SKA2 SKIL SKP2 SLAIN2 SLBP SLC16A1 SLC16A4 SLC1A5 SLC20A2 SLC25A5 SLC26A2 SLC29A3 SLC2A1 SLC31A2 SLC35E2B SLC38A2 SLC3A2 SLC40A1 SLC43A3 SLC47A2 SLC7A11 SLC7A5 SLPI SMARCA1 SMC2 SMC4 SMC6 SMIM14 SMIM22 SMIM26 SMS SNAP23 SNAPC1 SNCG SNRPB SNRPD1 SNX5 SNX6 SOX4 SPAG5 SPARC SPDL1 SPECC1 SPINT1 SPIRE1 SPSB3 SPTAN1 SPTBN1 SPTSSA SQSTM1 SRI SRP9 SRRM2 SRSF1 SRSF11 SRSF2 ST3GAL1 STAT2 STAT3 STAT6 STAU1 STEAP4 STK3 STK38 STMN1 STRBP STX16 STXBP6 SUMO2 SUMO3 SUSD6 SYNJ2 SYT17 TAB3 TACC1 TACC3 TACSTD2 TALDO1 TAX1BP1 TAX1BP3 TBC1D1 TCEAL4 TCIM TCOF1 TDP2 TES TFDP1 TFPI2 TGFB2 TGOLN2 THAP12 THOC1 TIA1 TIMELESS TIMP2 TIMP3 TIPARP TIPE1 TJP1 TK1 TLE1 TM4SF1 TM9SF4 TMED9 TMEM106B TMEM123 TMEM132A TMEM139 TMEM14B TMEM14C TMEM165 TMEM219 TMEM263 TMEM44 TMEM52B TMEM59 TMEM70 TMOD3 TMSB4X TNFRSF1A TNFSF10 TNS3 TOB1 TOP2A TOPBP1 TOR1AIP2 TP53BP2 TPD52 TPD52L1 TPM1 TPM4 TPRKB TPT1 TPX2 TRADD TRAF4 TRAM1 TRAPPC6A TRIM16 TRIM29 TRIM38 TRIM56 TRIP13 TRMU TROAP TRPM7 TSG101 TSN TTC14 TTC17 TTC3 TTC32 TTC9 TTK TTLL7 TUBA1A TUBA1B TUBA1C TUBA4A TUBB4B TUBB6 TUFT1 TWSG1 TXN TXNRD1 TYMS UBA3 UBE2C UBE2D1 UBE2H UBE2L6 UBE2S UBL3 UBXN1 UGCG UHRF1 ULK1 UNG UPK2 USP1 USP14 USP22 USP3 USP40 USP9X VAMP8 VAPA VASN VDAC2 VGLL1 VGLL3 VGLL4 VMP1 VPS13C WDR76 WFDC2 WFDC3 WIPI2 WNT5A WWC1 WWC2 WWTR1 XAF1 XRCC2 YBX3 YIPF3 YIPF4 YPEL3 YPEL5 YWHAH YWHAZ ZBED2 ZC3H11A ZFAND5 ZFHX3 ZFP36L1 ZKSCAN1 ZMYM1 ZNF106 ZNF367 ZNF581 ZNF638 ZNF706 ZSCAN31 ZWINT ZYX

Column: 41467_2021_21884_MOESM4_ESM.xlsx-6-Unnamed_1
Caption: Supplementary Data 1
Genes (100): AGR2 ALDH1A3 ALPG ALPP ANO1 ARID5B BMF C1S CALD1 CARD10 CEACAM6 CITED2 COL17A1 COL4A3 COL4A4 CRABP2 CRISP3 CYBRD1 CYP1B1 CYRIA DAB2 DCLK2 DHCR7 DIO2 DMBT1 DOCK11 DUSP5 DUSP6 EFNB1 EMP1 EPHA2 ETV4 FADS2 FASN FGFBP1 FILIP1L FN1 FSTL1 GABARAPL1 GASK1B GLRX GPNMB GPRIN2 GSTM4 HEG1 HMGA2 ID4 IGFBP2 IGFBP3 IGFBP5 IGFN1 INSIG1 KRT13 KRT17 KRT6A LDLR LIPG LSS MALL MFAP3L MRAS MVD MVK MYL9 NT5E NUPR1 OLR1 OXTR PADI1 PCDH1 PCSK9 PLXNA2 PTGIS RGS7 RHOBTB3 S100A14 S100A2 S100A4 SACK1A SCD SERPINE1 SFN SH3BGRL SLC20A1 SLC29A3 SLC47A2 SPC24 SPOCK1 SQLE SREBF1 SYT15 TAGLN TCIM TGFB2 TGM2 TP63 TPM1 TRIB2 UBE2J1 VTCN1

Column: 41467_2021_21884_MOESM4_ESM.xlsx-8-Unnamed_3
Caption: Supplementary Data 1
Genes (360): ABCC5 ABCD4 ABHD4 ABLIM1 ACKR3 ADAM10 ADAMTSL4 ADGRF1 ADIRF ADM AHNAK AHNAK2 AKAP13 AKAP9 ALCAM ALDH1A3 ALDH3A1 ALDH3B1 ALDH6A1 ALPP ALS2CL AMOTL1 AMOTL2 ANKRD12 ANKRD13A ANO6 ANXA4 APLP2 APOL6 ARAP1 ARFGAP1 ARID4B ARID5B ARRB2 ARSD ASAH1 ASS1 ATP10D ATP13A3 ATP2B4 B2M BCAM BICDL2 BMPR2 BPGM C1QTNF6 C1RL C1orf21 C6orf132 CADM4 CALCOCO1 CALD1 CALR CAMK2G CBX6 CCDC186 CCDC80 CCN2 CCNL1 CCNL2 CD151 CD55 CDA CDC42EP3 CDKN2B CES2 CHD2 CHD3 CHD4 CHD6 CHP1 CIRSR CITED2 CLIC3 CLIP1 CLSTN3 CLU CNOT12 COL12A1 COL18A1 COL5A1 COL7A1 CREBRF CREBZF CST6 CTNND1 CTSA CTSH CXXC5 CYBRD1 CYP1B1 D2HGDH DAB2 DAG1 DAPK1 DDX17 DHRS3 DOCK11 DST DYNC1H1 EDIL3 EEF1A1 EFNA1 EGR1 EIF4A2 ELF3 EPB41L1 EPS8L2 ERBB3 ERBIN ERGIC3 EXOC4 EXT1 F3 FBLIM1 FBXW5 FGD6 FHL2 FILIP1L FLNB FN1 FOS FSTL1 FSTL3 FZD2 GAA GABARAPL1 GAS6 GATA2 GATA3 GATA6 GCC2 GLCCI1 GLG1 GLUL GNAQ GOLGA2 GOLGA3 GOLGA8A GOLGB1 GPC1 GPRC5A GRN GSN GSTK1 H1-2 HACD2 HBP1 HEG1 HERC4 HOOK2 HSPG2 ID3 ID4 IFITM3 IGFBP3 IGFBP5 ING4 INPPL1 IP6K2 IRF3 ITM2B JARID2 JDP2 JUNB KDM5B KLHDC2 KLHL24 KLK5 KLK7 KLK8 KRT17 KRT8 LAMA5 LAMB1 LAMB2 LAMC1 LAMP1 LAPTM4A LCN2 LGALS3 LGALS3BP LPP LRP10 LUC7L LUZP1 MAGED2 MAP9 MARCKS MARCKSL1 MATN2 MEGF8 MELTF MFAP5 MGP MIF4GD MINDY2 MMP14 MSLN MUC1 MUC20 MUC4 MYADM MYH14 MYH9 MYL9 MYO6 NABP1 NAMPT NDST1 NEDD9 NFKBIZ NIPBL NKTR NME3 NPEPPS NUMA1 OBSL1 OFD1 OLR1 OPTN OSBPL9 PALM3 PAQR7 PARP14 PATJ PAWR PBXIP1 PCDH7 PCMTD1 PCYOX1 PDLIM1 PET100 PGGHG PGRMC2 PHACTR2 PHLDB2 PIEZO1 PIK3IP1 PKN2 PLAAT3 PLD2 PLD3 PLXNB1 PLXNB2 PNISR PNPLA2 PPL PRSS22 PSAP PSAPL1 PTGIS PTOV1 PTPN14 PTPRF PURB RAB13 RARRES1 RASEF RBL2 RBM5 RBP1 RETREG1 RHOBTB3 RIMKLB RIN2 RND3 RNF144B RNF213 RPL13A RPL17 RPL18A RRBP1 RSF1 SAMD12 SECISBP2L SELENOM SEMA3C SERPINE1 SEZ6L2 SIK1 SKIL SLC16A1 SLC29A3 SLC2A1 SLC35E2B SLC3A2 SLC7A5 SMARCA1 SNAP23 SNCG SOX4 SPARC SPECC1 SPTAN1 SPTBN1 SQSTM1 SRRM2 SRSF11 STAT2 STAT3 STAT6 STK38 STX16 SUSD6 SYNJ2 SYNJ2BP TACC1 TACSTD2 TAX1BP3 TCEAL4 TFPI2 TGFB2 TGOLN2 TIA1 TIMP2 TLE1 TM9SF4 TMEM106B TMEM132A TMEM165 TMEM263 TMEM44 TMEM59 TNS3 TOB1 TOR1AIP2 TPM1 TRAF4 TRAM1 TRAPPC6A TRIM29 TRIM38 TRIM56 TRPM7 TTC14 TTC17 TTC3 TUFT1 UBL3 UGCG ULK1 UPK2 USP9X VASN VGLL3 VMP1 VPS13C WNT5A WWC1 XAF1 YIPF4 ZC3H11A ZFAND5 ZFHX3 ZFP36L1 ZKSCAN1 ZNF106 ZNF638 ZYX

Column: 41467_2021_21884_MOESM4_ESM.xlsx-8-Unnamed_6
Caption: Supplementary Data 1
Genes (30): ACTB BANF1 CAVIN1 CCDC80 CYP1B1 FSTL1 FTL GNAS GNG12 GSTM4 INHBA KRT17 MT1X MT2A NQO1 PHGDH PPIA PSAT1 PTMS RPL23 RPL36 RPS7 RPSA SELENOW SERPINE1 SLC3A2 SLC7A5 SMS SPARC TPM1

Column: 41467_2021_21884_MOESM4_ESM.xlsx-8-Unnamed_9
Caption: Supplementary Data 1
Genes (250): ACKR3 ACTN1 AKAP12 ALYREF ARHGEF26 ARL13B ASF1B ATAD2 ATAD5 AXL BANF1 BARD1 BLM BRCA1 BRI3BP BTG3 CALD1 CALU CAVIN1 CBX5 CCDC14 CCDC34 CCDC80 CCDC85B CCN1 CCNE1 CCNE2 CCP110 CDC6 CDCA5 CDCA7 CDT1 CEBPZ CENPH CENPK CFL1 CGAS CHAF1A CHEK1 CKAP4 CLSPN CNBP CNTLN COLGALT1 COMMD4 CORO1C CPA4 CSE1L CST6 CTPS1 CYP1B1 DCTPP1 DEK DHFR DIAPH3 DNAJC9 DNMT1 DOCK10 DRAP1 DSN1 DTL DUT E2F1 E2F7 EED EIF1AX EIF2S1 ENAH EXO1 EZH2 FAIM FAM111B FAM161A FANCI FANCL FEN1 FERMT2 FGFR1 FLNC FN1 FOXM1 FSCN1 FSTL1 FUS GGCT GINS1 GINS2 GLIPR1 GMNN GNG12 GOLIM4 GSTM3 GSTM4 HAT1 HELLS HNRNPA3 HNRNPAB HSPA8 ID3 ID4 IGFBP7 IGFN1 INHBA KCNK1 KIF21A KPNB1 KRT17 LDHB LIG1 LMNB2 MACROH2A1 MAD2L1 MAFG MAP1B MAP3K20 MAT2A MATN2 MAZ MCAM MCM10 MCM2 MCM3 MCM4 MCM5 MCM6 MCM7 MELK MELTF MFAP5 MID1 MMS22L MSANTD3 MSH6 MT2A MTHFD1 MYBL2 NASP NCAPD3 NEXN NIBAN1 NOP56 NUCLEOLIN NUP153 NUP62 NXT1 ODC1 OLR1 ORC6 OTULIN OXCT1 PA2G4 PAICS PAPOLA PAQR4 PCLAF PCNA PGAM1 PHGDH PKMYT1 PKP4 PLD3 PLOD2 PLXND1 POLA2 POLD1 POLD2 POLD3 PPIA PPIC PPIF PPM1G PRIM1 PRKDC PRPF19 PRPS1 PRPS2 PRSS23 PSAT1 PSIP1 PSMC3IP PSMG3 PTMA RAB5IF RAD18 RAD51AP1 RAN RANBP1 RBBP7 RDX RFC1 RFC3 RFC4 RIF1 RNASEH2A ROCK2 RPS7 RRM1 RRM2 SAC3D1 SAE1 SELENOW SERBP1 SERPINE1 SERPINH1 SFXN1 SIVA1 SKP2 SLBP SLC16A1 SLC1A5 SLC25A5 SLC26A2 SLC3A2 SLC43A3 SLC7A5 SMC6 SMS SNRPB SNRPD1 SPARC SRP9 SRSF1 STMN1 STXBP6 TCOF1 TES TFDP1 TGFB2 TIMELESS TIMP3 TK1 TMED9 TMEM70 TOPBP1 TPD52 TPM1 TUBA1B TUBA4A TUBB6 TWSG1 TYMS UBL3 UHRF1 UNG USP1 USP14 WDR76 YWHAH ZNF367 ZWINT

Column: 41467_2021_21884_MOESM4_ESM.xlsx-8-Unnamed_12
Caption: Supplementary Data 1
Genes (228): ACTB ALYREF ANKRD11 ANLN ARHGAP11A ARL6IP1 ASNS ASPM ATP2C1 AURKA AURKB BIRC5 BOD1L1 BUB1 BUB1B CALU CCDC18 CCDC34 CCDC80 CCNA2 CCNB1 CCNB2 CCNC CCND1 CDC20 CDC25B CDC25C CDC42SE1 CDCA2 CDCA8 CDKN1B CDKN3 CENPE CENPF CENPK CENPN CENPW CEP128 CEP44 CEP55 CEP78 CEP89 CFL1 CIP2A CIT CKAP2 CKAP2L CKAP5 CKS2 CLIC4 CNOT1 CNTRL CORO1C CPSF6 CTNNB1 CYP1B1 DBF4 DEK DEPDC1 DEPDC1B DIAPH3 DLGAP5 DTYMK DZIP3 ECT2 EIF4G2 EMB ENAH FARP2 FASTK FLNC FOXM1 FSCN1 FSTL1 GANAB GAS2L3 GPSM2 GPX3 GRB10 GSTM4 GTSE1 H2AX H2AZ2 HJURP HMGB2 HMGN2 HMMR HNRNPH3 HSPB1 HYCC1 IGFBP7 IGFN1 IQGAP3 KIF11 KIF14 KIF15 KIF18A KIF20A KIF20B KIF22 KIF23 KIF2C KIF4A KIZ KNL1 KNSTRN LBR LMNB1 LMNB2 LMO7 LPCAT1 LSM4 MAP3K20 MATN2 MCAM MIS18BP1 MKI67 MRPL37 MT2A MTCL2 MTHFD1L MTHFD2 MYBBP1A MYBL2 MYH15 MZT1 NBPF1 NCAPD2 NCAPG NCAPG2 NCAPH NCEH1 NDC1 NDC80 NDE1 NDST1 NEK2 NELFB NIBAN1 NSD2 NUCKS1 NUDCD2 NUF2 NUP107 NUP35 NUSAP1 OIP5 OLR1 PABIR2 PBK PGM2L1 PHF19 PIF1 PIMREG PKP4 PLEKHA3 PLK1 POGLUT3 POLR2A PRC1 PRR11 PSAT1 PSMC6 PTBP1 PTMA PTMS PTP4A1 PTPRF PTTG1 PYCR1 RAB12 RAB32 RABEPK RACGAP1 RAD21 RAD51AP1 RAN RANGAP1 RCCD1 REEP4 RFWD3 RNF26 SACK1D SAE1 SAPCD2 SCLT1 SERPINH1 SF3B3 SGO1 SGO2 SKA2 SLC1A5 SLC3A2 SLC7A11 SLC7A5 SMARCA1 SMC2 SMC4 SMS SNAPC1 SNX5 SPAG5 SPARC SPDL1 STMN1 STRBP SUMO3 TACC3 TCOF1 THAP12 THOC1 TOP2A TPM1 TPRKB TPX2 TRIP13 TRMU TROAP TSN TTK TUBA1B TUBA1C TUBB4B UBE2C UBE2S USP22 ZMYM1 ZYX

Column: 41467_2021_21884_MOESM4_ESM.xlsx-9-Supplementary_Data_9_Canonical_and_additional_markers_of_U937_cells_identified_by_Drop-seq
Caption: Supplementary Data 1
Genes (48): ALOX5AP BCL2A1 CBY1 CCL1 CCL2 CCL20 CCL3 CCL7 CCNB1 CCR1 CD14 CD33 CD36 CD52 CDKN1A CTSB CXCL8 CXCR4 DEK EPCAM FCER1G GLO1 HCST IFI30 IL1B IL32 ITGB2 ITGB5 KRT18 KRT19 LAPTM5 LYZ MCM7 MKI67 MMP1 MMP10 MMP7 MMP9 PCNA PLAUR S100A9 SERPINB2 SOD2 TIMP1 TNFRSF1B TNFSF13B TOP2A VIM

Column: 41467_2021_21884_MOESM4_ESM.xlsx-11-Unnamed_3
Caption: Supplementary Data 1
Genes (49): ABL2 ATF3 BTG3 CCL20 CCNL1 CWC25 CXCL1 CXCL3 CXCL8 DNAJA1 DNAJB1 EIF1 EIF4A2 EIF5 ELF3 HNRNPC HNRNPDL HSP90AA1 HSPB1 HSPH1 IRF1 JUN KLF10 KLF6 NCOA7 NFKB1 NFKBIA NFKBIZ PMAIP1 PPP1R15A RBM39 REL RIPK2 RPL26 RPL7 RPS11 RSF1 RSRC2 SKIL SOD2 SOX4 SRSF3 TMEM70 TNFAIP2 TNFAIP3 TRA2B XAF1 ZBTB10 ZFP36L1

Column: 41467_2021_21884_MOESM4_ESM.xlsx-11-Unnamed_6
Caption: Supplementary Data 1
Genes (52): ATF3 B2M DDIT3 DDX60 DTX3L EIF1 EPSTI1 FTL HERC5 IFI16 IFI44 IFI44L IFIH1 IFIT1 IFIT2 IFIT3 IRF1 ISG15 ISG20 KLF4 MT2A MX1 MX2 NMI OASL PARP14 PARP9 PMAIP1 PSAP RAP2B RIGI RNF149 RPL26 RPL7 RPLP0 RPS12 RPS23 RPS4X RSAD2 RSRC2 SAMD9 SLC3A2 SP100 SPAG9 SYT1 TAF1D TNIP1 TPT1 WARS1 XAF1 ZC3HAV1 ZNFX1

Column: 41467_2021_21884_MOESM4_ESM.xlsx-11-Unnamed_9
Caption: Supplementary Data 1
Genes (202): AARS1 AATF ACAP2 ADAR ANP32B APEX1 ASNS ATF3 ATF6 ATP2B1 BAG1 BEX2 CAMLG CANX CCDC91 CCNI CEBPG CEBPZ CEP57 CFAP97 CHD1 CIRBP CIRSR CLIP1 CNBP COMMD2 DDIT3 DDX10 DDX18 DDX21 DDX27 DDX60 DFFA DHRS7 DNAJC1 DNAJC10 DNAJC2 DNTTIP2 DTX3L EEF1A1 EEF2 EIF1 EIF2AK2 EIF2S2 EIF3E EIF3G EIF3J EIF4A2 EIF4B EIF4G3 EIF5 EPC1 EPRS1 ESF1 ESRP1 FERMT1 FNBP4 FTL GCLM GDF15 GFPT1 GNPDA1 GOLGA4 GPATCH4 H1-0 H1-10 HERPUD1 HNRNPC HSPA5 HSPA9 HSPD1 IDH1 IFI16 IFI44 IFI44L IFIH1 IFIT3 IFRD1 IGBP1 ISG15 ITSN2 KLF10 LAMB3 LARS1 LTAP1 LY96 MAP1B MLLT10 MPHOSPH10 MTHFD2 MTIF2 MX1 MYC NAP1L1 NARS1 NFE2L1 NKAP NMI NOB1 NOL8 NOP53 NUB1 NUCLEOLIN OSER1 OXA1L PARP14 PARP9 PATJ PAWR PFDN2 PHF3 PLSCR1 POLR1D PPFIA1 PPP1R15A PRPF38B PRPF39 PRPF6 PSAP PSAT1 R3HDM2 RAB3GAP1 RABEP1 RABGGTB RACK1 RAD50 RAP2B RBCK1 RBM22 RIOX2 RPL10A RPL12 RPL13 RPL14 RPL23 RPL26 RPL4 RPL5 RPL7 RPL9 RPLP0 RPLP2 RPS11 RPS12 RPS13 RPS16 RPS23 RPS28 RPS3 RPS4X RPS6 RPSA RSL1D1 RSRC2 SAT2 SDAD1 SELENOS SENP6 SINHCAF SLC25A6 SLC38A1 SLC3A2 SMIM20 SP100 SPEN SQSTM1 SSR3 ST13 STC2 TAF1D TBC1D15 TCEA1 TERF2IP TIMM9 TMEM106B TMEM87A TP53 TPT1 TRIB3 TRIP11 TXNL1 UGDH UPP1 UTP14A WAC WARS1 WASL WDR43 XAF1 XBP1 XPOT YARS1 YBX3 ZBTB10 ZC3H15 ZC3H8 ZCCHC7 ZFAND1 ZFR ZNF292 ZNF581 ZNHIT6

Column: 41467_2021_21884_MOESM4_ESM.xlsx-11-Unnamed_12
Caption: Supplementary Data 1
Genes (97): ACADVL ACIN1 AKAP9 ANKRD11 ARGLU1 BAZ1A BBX BTG3 CANX CCN1 CCNL1 CHD2 CSNK1A1 CSPP1 CTNNA1 DDX18 DDX46 DHX36 DNAJC2 EGFR EIF2AK2 EIF5B ELF3 EPRS1 ESF1 GNS GOLGA2 GOLGB1 H1-0 HSP90AA1 HSP90B1 HSPA5 HSPA9 HSPE1 IFI44L ILF3 JUN KIF5B KPNB1 KTN1 LAMB3 LARS1 LPP LRRFIP1 LUC7L3 MATR3 MRPS5 MTDH NCOR1 NFE2L2 NOP56 NRDC OGT OS9 PAFAH1B1 PARP14 PIP4K2C PLSCR1 PNISR PNN PRPF38B PRRC2C PSAP RBM25 RBM39 RHOBTB3 RSF1 RSRC2 RTF1 SCAF11 SF3B1 SF3B2 SLC38A1 SLC3A2 SMARCE1 SON SOX4 SP100 SQSTM1 SREK1 SRRM1 SRRM2 SRSF11 STAG2 TAF1D TAF7 TCF25 THOC2 TMEM59 TPR U2SURP UBXN4 UPF3B VMP1 XAF1 YBX3 ZC3H13

Column: 41467_2021_21884_MOESM4_ESM.xlsx-11-Unnamed_15
Caption: Supplementary Data 1
Genes (91): ANP32B APEX1 ATF3 BTF3 CANX CCDC59 CCNI CNBP COMMD6 CSDE1 DDIT3 DDX21 DHRS7 DNAJC2 EEF1A1 EEF2 EIF1 EIF2S2 EIF3H EIF3M EIF4A2 EIF4B EIF5 EPRS1 ESF1 FTL H1-0 HNRNPC HSPA5 HSPA9 HSPD1 IFI16 IFI44L ISG15 LARS1 MRPS35 MTHFD2 MYC NAP1L1 NFE2L2 NOP53 NUCLEOLIN PABPC1 PARP14 PPP1R15A PRPF38B PSAP RACK1 RBCK1 RPL11 RPL12 RPL13 RPL23 RPL26 RPL34 RPL37 RPL4 RPL5 RPL7 RPL9 RPLP0 RPLP2 RPS11 RPS12 RPS13 RPS15A RPS16 RPS23 RPS28 RPS3 RPS4X RPS6 RPS8 RPSA RSL1D1 RSRC2 SINHCAF SLC38A1 SLC3A2 SP100 SQSTM1 STOML2 TAF1D TAF7 TOMM20 TRIB3 UPP1 WDR43 XAF1 YBX3 ZC3H15

Column: 41467_2021_21884_MOESM4_ESM.xlsx-12-Supplementary_Data_12_Three_EMT_modules_detected_in_DT_cells_10xGenomics_data_of_PC9_cells_treated_with_erlotinib_for_3_days_and_untreated_cells
Caption: Supplementary Data 1
Genes (189): ACKR3 ADAMTS6 ADAMTS9 ADRB2 AFF1 AHR AKAP13 ALOX5AP AMOTL2 ANKRD1 AP1S3 AREG ARHGAP42 ARID5A ARID5B ARL4A ATP10D ATP13A3 ATP2B4 BAMBI BARX2 BCAR3 BDNF BIK BTBD7 C10orf67 CAMK1D CCDC50 CCN1 CCN2 CCSER2 CDC42EP3 CDK6 CDKN2B CFL2 CHST14 CITED2 CLDN1 CLIP1 COBL CREB5 CTTNBP2NL CYB5R1 CYRIB DAPK3 DAPP1 DCLK2 DKK1 DUSP1 DUSP10 DUSP8 EDN1 EFNA5 ELL2 ENC1 EPB41L5 EPC2 ETS1 EXPH5 FAM107B FAM177A1 FILIP1L FOSL2 GABARAPL1 GADD45A GASK1B GATA3 GLCCI1 GPRC5A HIVEP2 HSPB8 ID3 ID4 IFI27 IL11 INHBA ITGAV ITGB8 JUND KLF5 KLF6 LACTB LAYN LHFPL2 LMO7 LRATD2 LRRC2 LUZP1 LYN MAFK MID1 MIMS1 MOSPD1 MRTFA MTCL1 MUC12 MYADM MYC MYD88 MYL7 MYO6 NABP1 NEDD9 NHS NKX2-5 NOTCH2 NR2F2 NR3C1 OCLN OLR1 OPTN OSGIN2 OSMR OSR2 OTUD1 PDGFB PDLIM3 PDP1 PGM2L1 PHACTR4 PHLDB2 PLAUR PLK2 PPFIBP1 PPP1R12A PPP4R1 PTGS2 PTPRR RAB11FIP1 RAB3IP RAB42 RAP1GAP2 RASAL2 RASEF RASGRP1 RASSF8 RBM7 RETREG1 RHOB RIPK2 RND3 RNF144B RNF150 SAMD4A SCD5 SERPINB2 SERPINB8 SERPINE1 SGK1 SH3RF1 SINHCAF SKIL SLC20A2 SLC38A2 SOX4 SOX9 SPAG9 SPRY2 STX12 STX18 SUN1 SYNGR3 SYTL2 TCIM TDG TFAP2A THBS1 TLE1 TM4SF1 TMEM106B TMEM132A TMEM41A TNFRSF11B TNFRSF12A TP53BP2 TPPP3 TRIB1 TSPAN14 TUBA1A TUFT1 UBE2B UGCG USP53 VGLL3 VMP1 WEE1 ZDHHC1 ZDHHC17 ZNFX1

Column: 41467_2021_21884_MOESM4_ESM.xlsx-12-Unnamed_1
Caption: Supplementary Data 1
Genes (280): ABCG2 ABLIM1 ADAM12 ADAMTS12 ADAMTSL4 ADD3 ADGRG6 AFAP1 AHNAK AIDA ALCAM ALPP ANKRD13A ANKRD2 ANOS1 ANXA11 ANXA2 ANXA3 AOPEP ARFGAP1 ARHGAP21 ARHGAP29 ARHGEF28 ASB1 ATP1B1 ATP2C1 ATP9A AVPI1 AXL B4GALT4 BAG1 BCAP29 BMPR2 BPGM C1QL1 C1orf116 C4BPB C6orf132 CACNG4 CAMK2N1 CAV1 CAV2 CAVIN1 CCBE1 CCDC80 CCDC9B CD24 CDA CDK14 CDV3 CELSR2 CHML CHST3 CITED4 CLDN7 CLIC3 COL12A1 COL4A3 COL4A4 COL5A1 COL7A1 COXFA4L3 CREB3L1 CRIM1 CRISP3 CST2 CST5 CST6 CTPS1 CTSH CTSV CXCL16 CYBRD1 CYP24A1 CYP26A1 CYTH3 DAAM1 DAG1 DAPK1 DAW1 DBN1 DDAH1 DDX60L DEGS1 DHRS3 DIO2 DOCK11 DOCK5 DPP9 DSTN DTNB EDIL3 EFEMP2 EPB41L4A EPHA4 EPHB2 ERBIN EZR F3 FBN1 FHDC1 FHL2 FKBP7 FN1 FRAS1 FSCN1 FSTL1 FSTL3 FYN FZD2 GABBR2 GAS6 GNAI1 GNAQ GNAS GPC1 GSTA4 HEG1 IGF1R IGFBP3 IGFBP5 IGFBP7 IL32 INHA ITGA4 ITPRIPL2 JADE1 JARID2 JDP2 KANK4 KCNK1 KLF8 KRT14 KRT16 KRT18 KRT19 KRT7 KRT8 LAMC1 LBH LIMCH1 LIMK2 LRRN1 MACC1 MAK MAL2 MAOB MAP7D3 MARCKS MARCKSL1 MCC MECOM MET METRNL MFAP2 MFGE8 MGP MISP MOB3B MOK MPZL1 MXRA7 MYH14 MYL12A MYL6 MYO1B NDFIP2 NDST1 NECTIN3 NEK7 NF2 NGF NKAIN4 OPN3 OXSR1 PACSIN2 PAWR PDE1C PDGFC PDLIM1 PGCKA1 PGRMC2 PHACTR2 PKP2 PLA2G10 PLA2G7 PLEKHA1 PLOD2 PPL PPP1R13L PPP2R3A PPP3CA PROSER2 PRPS1 PRSS23 PTGIS PTN PTPN14 PVR PXN QPCT RAI14 RALGPS2 RBFOX2 RBMS3 RBP1 RBPJ RCN2 RGCC RGL1 RGS10 RGS18 RHOBTB3 RNF13 RTN4 SARAF SCEL SEC14L1 SEMA3C SERPINE2 SH3BGRL SHC3 SHROOM3 SLC12A2 SLC16A1 SLC29A3 SLC2A3 SLC39A10 SLC40A1 SLC4A7 SLC7A5 SLPI SPARC SPOCK1 ST14 STC1 STK3 STXBP6 SVEP1 SVIL SYT17 TACC1 TAGLN2 TAX1BP1 TCF7L1 TEAD1 TES TESK1 TFPI2 TGM1 TIMP3 TJP1 TMCC1 TMEM165 TMEM52B TMOD3 TMSB4X TMX2 TNC TNFAIP8 TNNC1 TNS3 TOM1L2 TRAM1 TRIO TSPAN3 TUBB6 UBALD1 UBE2J1 UBL3 UPK2 USP22 VIM VSIR WNT5A WWC1 WWC2 ZBED2 ZNF106 ZNF385B

Column: 41467_2021_21884_MOESM4_ESM.xlsx-12-Unnamed_2
Caption: Supplementary Data 1
Genes (88): ACTB ACTG2 ACTN1 ACTN4 ACTR3 ADAMTS1 AKAP12 ARPC5 ATXN1 BACH2 CALD1 CCDC126 CDH2 CDS1 CNN1 CNN2 COL1A1 CORO1C CPA4 DIPK1A EGLN3 ENAH EPPK1 EXT1 FBLIM1 FERMT2 FGF1 FLNB GBP1 GBP2 GFOD1 GLIPR1 GLIPR2 IFFO2 KDM6A KRT17 KRT80 LCP1 LDB3 LIMA1 LIMS1 LIMS2 LPP MAP1B MAP2 MAP4 MICAL2 MSRB3 MYH9 MYL9 MYO1E NAV2 NEXN NLN NPPB P3H2 PALLD PCDH7 PDLIM5 PDLIM7 PFKP PICALM PXDC1 RAB32 RIPOR1 RNF217 RSU1 SCHIP1 SH3RF2 SLC25A4 SLC7A1 SLC9A2 SPOCD1 SRF STK38L TADA3 TAGLN TGFB1I1 TGFB2 TPM1 TPM4 TRPC4 TSPAN2 TUBB2B UAP1 VCL WDR1 ZYX

Column: 41467_2021_21884_MOESM4_ESM.xlsx-20-Supplementary_Data_20_Markers_characterizing_each_cluster_arising_from_the_combination_of_erlotinib_and_crizotinib_or_erlotinib_alone
Caption: Supplementary Data 1
Genes (1092): ABCC5 ABHD2 ACADVL ACAT2 ACOT7 ACTB ACTN1 ADAMTS12 ADGRF1 ADIRF ADISSP AHNAK AHNAK2 AHSA1 AIG1 AKAP12 AKAP9 AKIRIN1 AKR1B1 AKR1B10 ALDH1A3 ALDH3A1 ALDH3B1 ALPP ALYREF ANKRD1 ANKRD10 ANKRD11 ANKRD12 ANKRD13A ANKRD26 ANLN ANP32B ANXA1 ANXA11 ANXA3 ANXA5 AOPEP AP1S3 AP2S1 AQP3 ARHGAP11A ARID4B ARID5B ARL13B ARL2 ARL6IP1 ARL6IP5 ARL6IP6 ARPC5L ARRB2 ASAH1 ASF1B ASNS ASPM ASS1 ATAD2 ATAD5 ATF3 ATL3 ATP13A3 ATP1B1 ATP1B3 ATP2B1 ATP5MC2 ATP5MC3 ATP6V0B ATP6V1F ATP6V1G1 AURKA AURKB AXL B2M BAIAP2 BANF1 BARD1 BATF BAZ1A BCL2L12 BCL7C BDH1 BDNF BEX3 BIRC5 BKGD BLVRA BOLA3 BPGM BRCA1 BRD3 BRI3BP BRIX1 BTG1 BTG3 BUB1 BUB1B C19orf33 C1orf21 C1orf35 CALD1 CALM2 CALM3 CAMK2N1 CAP1 CASP4 CASP8AP2 CAV1 CAVIN1 CBX1 CBX3 CBX5 CBX6 CCAR1 CCDC14 CCDC186 CCDC34 CCDC50 CCDC57 CCDC80 CCM2 CCN1 CCN2 CCNA2 CCNB1 CCNB2 CCND1 CCND3 CCNE2 CCNF CCNL1 CCNL2 CCP110 CCSER2 CCT2 CCT5 CCT6A CD24 CD47 CD55 CD74 CD9 CDA CDC20 CDC25B CDC42EP3 CDC45 CDC6 CDCA5 CDCA7 CDCA7L CDCA8 CDK1 CDK2 CDK2AP2 CDK4 CDK5RAP2 CDK5RAP3 CDKN1B CDKN2B CDKN3 CDT1 CENPA CENPE CENPF CENPH CENPK CENPM CENPN CENPQ CENPU CENPW CEP15 CEP152 CEP55 CEP78 CES2 CFL1 CGAS CHAF1A CHCHD2 CHD2 CHD3 CHD4 CHEK1 CHML CHMP2B CHPF CHRAC1 CIAO2B CIP2A CIRSR CISD1 CISD3 CITED2 CKAP2 CKAP4 CKAP5 CKLF CKS2 CLDN1 CLIC3 CLIP1 CLIP4 CLSPN CLU CMBL CMC2 CMSS1 CNTRL COLGALT1 COPRS COPS3 CORO1C COTL1 COX17 COX8A COXFA4L3 CPLANE1 CREBRF CSE1L CST3 CST6 CSTB CTDSPL2 CTNNAL1 CTNND1 CTPS1 CTSA CTSB CTSD CTSH CXCL16 CYBRD1 CYCS CYP1B1 D2HGDH DAB2 DAPK1 DAZAP1 DBF4 DCTPP1 DDX11 DDX17 DDX21 DDX46 DDX60L DEK DEPDC1 DHCR24 DHFR DHRS3 DHTKD1 DIAPH3 DIO2 DKK1 DLGAP5 DNAJA1 DNAJC15 DNAJC9 DNMT1 DONSON DRAP1 DSC2 DSCC1 DSN1 DSP DST DTL DTYMK DUSP1 DUSP10 DUT DYNC2I1 DYNC2I2 DYNLL1 DYNLRB1 E2F1 EBNA1BP2 ECT2 EDN1 EED EEF1A1 EFEMP1 EGLN3 EGR1 EIF1AX EIF2S1 EIF4A2 EIF4B EIF5 EIF5A ELF3 ENAH ENC1 ENO1 EPAS1 EPB41L1 EPS8L2 ERBB3 ERH ESCO2 EXO1 EXOSC8 EXOSC9 EXPH5 EZH2 EZR FADS1 FAIM FAM111A FAM111B FAM133A FAM161A FAM174B FANCD2 FANCI FANCL FARSB FBL FBXO32 FBXW5 FDPS FEN1 FHL2 FILIP1L FKBP2 FKBP3 FLNC FN1 FOS FOXM1 FSCN1 FSTL1 FTH1 FTL FUS FXYD3 GAA GABARAPL1 GADD45A GALM GAS6 GATA3 GBP1 GCC2 GCLM GGCT GINS1 GINS2 GJC1 GLIPR1 GLO1 GLUL GMNN GNG12 GNPNAT1 GOLGA2 GOLGA4 GOLGB1 GPATCH4 GPC1 GPRC5A GRN GSN GSTK1 GSTM3 GSTM4 GSTP1 GTSE1 H1-2 H2AC6 H2AJ H2AX H2AZ1 H2AZ2 H2BC5 H4C3 HACD3 HAT1 HAUS1 HAUS8 HCFC1R1 HEG1 HELLS HERC4 HES4 HEXA HIGD2A HJURP HMGB1 HMGB2 HMGCS1 HMGN1 HMGN2 HMMR HNRNPA2B1 HNRNPA3 HNRNPAB HNRNPD HNRNPH1 HNRNPH3 HNRNPM HNRNPR HNRNPU HPRT1 HSD17B12 HSP90AA1 HSPA8 HSPB1 HSPB8 HSPD1 ICAM1 ICMT ID1 ID3 ID4 IDH2 IDI1 IFITM3 IFT25 IGFBP3 IGFBP5 IGFBP6 IGFBP7 IL18 ILF2 ILF3 IMMP1L IMPA2 ING2 ING4 INHBA INHBB IPO5 IPO9 ITGAE ITGB3BP ITGBL1 ITM2B ITPRIPL2 ITSN1 JDP2 JMJD1C JPT1 JUN KIF14 KIF15 KIF20A KIF20B KIF21A KIF22 KIF23 KIF2C KIF4A KIF5B KLF4 KLF5 KLF6 KLF8 KLHL42 KLK5 KLK7 KLK8 KMT2E KNL1 KNOP1 KNSTRN KPNA4 KPNB1 KRAS KRT13 KRT16 KRT17 KRT18 KRT19 KRT5 KRT7 KRT8 LACTB LAMA5 LAMB1 LAMB3 LAPTM4A LAYN LBR LCN2 LCP1 LDAF1 LDHA LDHB LDLR LGALS1 LGALS3 LGALS3BP LIG1 LIMA1 LLGL2 LMNB1 LMNB2 LMO7 LPP LRATD2 LRP10 LRRC58 LRRC59 LRRC8A LRRCC1 LSM3 LSM4 LSM5 LSM6 LTBP3 LUC7L3 LUZP1 LY6D LYAR LYN MAB21L4 MACROH2A1 MAD2L1 MAD2L2 MAGOHB MAP1B MAP1LC3B MAP2 MAP2K3 MAP3K20 MAP7D1 MAPRE1 MARCKSL1 MCAM MCM10 MCM2 MCM3 MCM4 MCM5 MCM6 MCM7 MCMBP MED10 MED11 MELK MESD MFAP5 MFF MGP MIS18BP1 MKI67 MKKS MMP24OS MMS22L MND1 MNS1 MPHOSPH6 MPHOSPH8 MRPL11 MRPL14 MRPL32 MRPL51 MRTO4 MSH2 MSH6 MSLN MSMO1 MSN MT1X MT2A MTHFD1 MTHFD2 MUC1 MUC20 MUC4 MVP MYADM MYBL2 MYH14 MYL12A MYL12B MYL6 MYL9 MYO10 MYO6 MZT1 MZT2A MZT2B N4BP2L2 NAA15 NAA38 NAA50 NAMPT NAP1L1 NASP NCAPD2 NCAPG NCAPG2 NCAPH NCAPH2 NCF2 NDC1 NDC80 NDFIP2 NDUFA12 NDUFB5 NDUFC1 NDUFS5 NECAP2 NEDD9 NEK2 NETO2 NEXN NF2 NFATC2IP NFIB NFKBIZ NIBAN1 NIPA2 NKTR NMB NME1 NME3 NMU NOLC1 NOP16 NOP56 NOP58 NOPCHAP1 NPEPPS NPM1 NQO1 NQO2 NR0B1 NSD2 NUCB1 NUCKS1 NUCLEOLIN NUDCD2 NUDT1 NUDT15 NUF2 NUP155 NUP188 NUP62 NUSAP1 OBSL1 OCIAD2 ODC1 OFD1 OIP5 OLR1 ORC6 OSGIN2 OST4 OTUD1 OXCT1 OXSR1 OXTR PA2G4 PAICS PALLD PALM3 PAQR4 PARD6B PARP1 PATJ PAWR PBK PBXIP1 PCLAF PCMT1 PCNA PCYOX1 PDCD5 PDLIM1 PDLIM4 PDZK1IP1 PEA15 PERP PFKP PGP PGRMC1 PHACTR2 PHF19 PHGDH PHLDB2 PIEZO1 PIGP PIGX PIMREG PIN4 PKMYT1 PKP4 PLA2G10 PLAAT3 PLAAT4 PLAC8 PLAUR PLEKHA3 PLK1 PLK2 PLOD2 PLPP3 PLXNB2 PMAIP1 PNISR PNN PNO1 PNRC1 POLA1 POLA2 POLD3 POLE3 POLR1G POLR3K POP7 PPFIA1 PPFIBP1 PPIA PPIF PPIH PPM1G PPP1CC PPP1R12A PPP1R15A PRC1 PRDX1 PRDX6 PRKDC PRPF38B PRPS1 PRPS2 PRR11 PRRC2C PRRG4 PRSS23 PRSS8 PSAP PSAT1 PSIP1 PSMA7 PSMB2 PSMD14 PSMD3 PSMD7 PSMG3 PTBP1 PTGES3 PTGIS PTMA PTP4A1 PTPRF PTPRR PTTG1 PTTG1IP PUM3 PYCARD QPRT RAB11FIP1 RAB14 RAB25 RAB31 RAB32 RAB5IF RAB9A RACGAP1 RAD1 RAD21 RAD51 RAD51AP1 RALBP1 RAN RANBP1 RANGAP1 RARRES1 RASEF RB1CC1 RBBP7 RBBP8 RBM17 RBM39 RBM6 RBP1 RDX REPIN1 RETREG1 REXO2 RFC1 RFC3 RFC4 RFC5 RFK RFWD3 RHEB RHOB RHOBTB3 RIF1 RIPK2 RNASEH2A RNASEH2B RND3 RNF149 RNF187 RNF213 RNF26 RNF8 RNMT RNPS1 ROCK1 ROCK2 RPA1 RPA3 RPL13A RPL15 RPL18A RPL21 RPL22L1 RPL24 RPL3 RPL31 RPL34 RPL39L RPL6 RPL7 RPL9 RPS13 RPS15 RPS2 RPS26 RPS27 RPS3A RPS7 RPS8 RPSA RRAGC RRM1 RRM2 RSF1 RSRP1 RTKN2 RTL8A S100A4 S100A6 S100P SAC3D1 SACK1D SAE1 SAPCD2 SARAF SAT1 SBDS SCAND1 SCNN1A SDC1 SDC4 SEC62 SELENOH SELENOM SELENOS SEMA3C SERBP1 SERF2 SERPINE1 SERPINE2 SERPINH1 SEZ6L2 SF3A3 SFN SFPQ SFXN1 SGK1 SGO1 SGO2 SH3BGRL SHCBP1 SHMT1 SIVA1 SKA2 SKIL SKP2 SLBP SLC17A5 SLC1A5 SLC25A5 SLC29A3 SLC2A4RG SLC31A2 SLC38A2 SLC3A2 SLC40A1 SLC43A3 SLC47A2 SLC50A1 SLC7A11 SLC7A5 SLCO3A1 SLF1 SLFN13 SLIRP SLPI SMARCA1 SMC2 SMC3 SMC4 SMC6 SMCHD1 SMCO4 SMIM14 SMIM22 SMIM26 SMS SNAP23 SNCG SNRNP25 SNRNP70 SNRPB SNRPD1 SNRPF SNRPG SNX5 SOX4 SPAG5 SPAG9 SPARC SPDL1 SPG7 SPINT1 SPP1 SPTBN1 SQLE SQSTM1 SREK1 SRI SRPK1 SRRM1 SRRM2 SRSF1 SRSF11 SRSF2 SRSF3 SRSF7 SSRP1 STK38L STMN1 STX3 SUN1 SUN2 SUPT16H SVIP SYF2 SYNE2 SYT17 TACC1 TACC3 TACSTD2 TAF13 TAF1D TAGLN TALDO1 TAX1BP1 TBCB TCF25 TCIM TCOF1 TES TEX30 TFAM TFAP2A TFDP1 TFPI2 TGFB2 TGFBI THBS1 THOC2 THSD7A TIMCC TIMELESS TIMP2 TIPARP TIPIN TK1 TLE1 TM4SF1 TMC5 TMED4 TMEM106B TMEM106C TMEM139 TMEM14A TMEM14B TMEM14C TMEM160 TMEM165 TMEM179B TMEM219 TMEM256 TMEM258 TMEM35B TMEM50A TMEM59 TMPO TMSB4X TMX1 TNFRSF12A TNFSF10 TNNT1 TNRC6A TNRC6B TOB1 TOMM40 TOP2A TOPBP1 TPD52 TPM1 TPM3 TPM4 TPPP3 TPRA1 TPT1 TPX2 TRA2B TRIM29 TRIM38 TRIM56 TRIP13 TROAP TRPT1 TSC22D1 TSC22D2 TSPAN1 TSPAN14 TSTD1 TTC14 TTC3 TTF2 TTK TUBA1A TUBA1B TUBA1C TUBA4A TUBB2A TUBB4B TUBB6 TUBG1 TXLNG TXNRD1 TYMS U2SURP UAP1 UBC UBE2B UBE2C UBE2T UBL3 UCHL5 UFC1 UNG UNKL UPK2 UQCC3 USP1 USP13 USP14 USP40 UTP18 VAMP8 VCL VGLL1 VMP1 WDHD1 WDR1 WDR76 WFDC2 WNT5A XAF1 XRCC2 YBX1 YBX3 YIF1A YPEL3 YPEL5 YWHAG YWHAH ZC3H13 ZFAND5 ZFHX3 ZFP36L1 ZFP36L2 ZKSCAN1 ZNF207 ZNF292 ZNF622 ZRANB2 ZWINT
